Paper: PMC5865657
Gene lists read by software from the paper's tables and supplementary files (Rummagene). Names were converted to human gene symbols, whatever the organism studied; row order is not kept.

Column: oncotarget-09-14109.nxml--Gene
Caption: of these 8 polymorphisms, the respective genotypes and allele frequencies are given in Table **2**  Genotypes and allele frequencies of selected SNPsχ2CYP3A4CYP3A5ABCB1ABCG2PDGFRAFLT3
Genes (6): CYP3A4, ABCG2, CYP3A5, FLT3, ABCB1, PDGFRA
